Paper: PMC9556304
Source: Rummagene, which extracts columns of genes from supplementary tables. Genes are given as human symbols even where the study used another organism, and not in the table's order.

Column: 41586_2022_5277_MOESM6_ESM.xlsx-TableS5-Unnamed_1
Caption: at approximately 8 months of differentiation. Quality filtering and removal of rat nuclei yielded 21,**5**  Glutamatergic neuron differentially expressed genes. Significantly increased differentially expressed t-hCO GluN genes (EdgeR log likelihood ratio test with Benjamini-Hochberg adjustment, adjusted P value < 0.05, expressed in at least 10% of t-hCO GluN cells) with absolute fold change difference of at least 2 between t-hCO and hCO glutamatergic neurons
Genes (1038): STX1B, RNF217, CABLES1, SLC17A7, CRHR1, ASTN2, SLC24A2, TRAK2, NREP, GRK6, MLIP, FRMPD4, BEGAIN, TTC6, LRRC8C, LDLRAD4, BRINP2, GPC6, DGKH, MRTFB, BEND6, SELENOO, ZBTB48, C2orf80, DRP2, NUP210, TRAF3, ENTREP2, DENND3, ANKRD13D, CCDC61, TRANK1, UBE2QL1, SLC35G1, GSTO2, KCNQ5, NCAPG2, PHACTR1, PLEKHA2, CFAP299, ADCY7, CD163L1, KCNH3, CNTNAP3B, FDX2, MDGA2, KCNC3, LMF1, GREM2, SYNPO, HGSNAT, LGI1, UNC80, TMC7, P3H2, SULF1, HTR4, CHD5, MET, ARPP21, SRD5A3, FAM131A, WSCD2, CTC1, DNAJA4, PTGES2, MYOM2, LRRK2, LDB2, RIPOR2, PEX5L, ANOS1, PDE10A, FAM184A, RNF112, ZNF774, CREG2, KCNH5, IQSEC2, RAB27B, PRICKLE1, SNTG1, MFAP3L, RASGRF1, NCEH1, GPRASP1, ANKS6, PCED1B, CDH12, FAM81A, SLC24A3, HCN1, LRRC4C, PLCL1, GREB1, POU6F2, CADM2, ANXA11, PCOLCE2, CCDC122, UNC5D, CAMKK1, CSMD2, FBXW7, DCHS2, SLIT3, MAPK10, INSYN2A, RASGEF1C, OTOA, CLSTN2, PCDH7, TBC1D1, DLGAP3, MAN2A1, AHI1, TMEM232, PCSK2, GFRA2, UNC13A, FBXO17, SCN8A, IQSEC1, NETO1, GFPT2, HDAC4, ACVR1C, KANK1, MYLIP, CLN8, CDH13, NRIP3, INPP5A, NPTX2, BMPER, GYS1, ANKRD33B, NUAK1, EMB, SLC45A1, ABCA5, SYN1, SLC9A9, SLC22A15, SLC25A42, TRIM9, GRM4, DYSF, PRB2, ATP8B2, FSTL4, MAST3, NR4A3, DOK5, SAMD4A, NRN1, NSD1, NOAZFP, DAPK3, RIMS1, TRPC7, MSRB3, ELOVL7, PCGF5, KCND3, DRC4, GRM8, DOCK1, ZCCHC2, TECPR2, DMWD, CFAP69, PPP2R2C, LURAP1, EFCAB6, EPHA10, KCNIP3, SLK, SLC7A8, KLHL29, ALDH1A2, SGPP2, PDE7B, GALNT16, CDC14B, TTC7B, MCC, C1QTNF4, GRIK4, NAGPA, CFAP221, SLC60A1, GNG4, SPECC1, PDLIM3, KIF17, DOC2A, PTK2B, DSCAM, DNMT3A, COL10A1, WWC3, ADGRV1, ZNF804B, GIPC1, NSUN7, SPON1, LTBP1, ROBO2, TRPM4, TMEM117, USP43, TGFA, DGKZ, TTC21A, MECR, DSC2, ARHGAP22, THUMPD2, MYO1D, IQGAP1, HRH1, SPRED3, SPRED1, C8orf34, ZNF385B, B4GALNT3, RGS7, ACTR1B, SLC30A8, KLHDC1, ELL2, PCLO, CPNE5, XYLT1, DAGLA, PROM1, CYP4X1, SLC25A32, DNAI4, CCPG1, COL9A3, CAP2, OTUD7A, HOOK1, ABCC8, TMOD1, STXBP5L, FN3K, ABLIM1, EML2, HECTD2, CAMK1G, STX1A, GRAMD1B, SPARCL1, BBS7, ABCB1, APLF, PLPBP, JAKMIP3, GPD2, GABRA5, FBXW4, ITIH4, TTC39B, CCNB1IP1, SLC25A27, INHBA, CAMK2A, FRMPD2, COL11A1, IQSEC3, DPP10, KIAA1671, TPST2, NUMB, ATP2B2, TSPAN9, KHDRBS3, RAPGEF5, DNAAF11, OLFM3, PCDH9, SEMA3E, ST8SIA3, PDZRN4, HRK, CDH8, ADGRA1, AP1S3, ACSL6, CADPS2, NECAB3, FLACC1, SEC14L5, SLC12A5, TRHDE, KCNH1, EFR3A, PDE4A, CDH7, KNDC1, HDAC10, JAK1, ACTN2, LYPD6B, SPRY4, RIPK2, GPR22, KCNIP1, MTCL1, ARMC3, OLFM1, CIT, SYNGAP1, IFFO1, STAB2, WDR91, GABBR2, GDA, ERICH3, SPTB, MROH1, LXN, SYNDIG1, LMTK1, NME5, SHANK1, OGFR, BAALC, TAMALIN, PIP4K2A, KLF3, FTCDNL1, USP53, ABCA10, SLC16A10, MAST4, KALRN, MBP, PNKP, SLC25A37, NTM, NLK, SPRED2, SORCS2, LPIN1, DGKG, CHRM3, ABLIM2, TUNAR, MAGI1, RIPK1, ZNF133, ASAP2, HLF, KLHL13, CDH20, DLGAP2, FOXO1, NRSN1, AJAP1, CPLX1, RSPH3, CACNA1A, CLMN, NOXA1, DOCK2, FRRS1L, RHOBTB1, DGKI, ME3, CRACDL, PARP8, TSHZ3, RASAL2, TDO2, NR3C1, DAAM2, PLXNA4, OSBPL6, ZNF440, SLC2A3, CHGB, PHACTR2, CLMP, KCNJ6, RBFOX3, ERAP1, TRAF5, TECTA, CC2D1A, DIRAS2, DUSP6, SEMA7A, STPG2, RIMS4, OXR1, STAC, RNF180, PPP1R16B, ADCYAP1, SPTBN4, SAMHD1, IFFO2, CCDC191, SFTPD, CELF4, PGLYRP1, GHR, P4HA3, FNDC3A, ASL, RGS11, HS3ST5, SLC17A5, JARID2, UNC45A, RELL2, HRH2, LOXL1, UNC5C, PPP1R12A, ITPRID1, OSBPL3, CACNA1C, DBF4B, AGBL1, TRPC4, PTPN5, PLEKHA6, RPS6KL1, SLC7A14, PRLR, FZD3, ADAMTS8, PTPRU, ADGRB1, PDZRN3, PACSIN1, RGPD8, HHAT, DST, HIVEP1, NDFIP2, TTC8, KCNIP4, ZBTB16, IGFL4, RALGPS2, SYNJ2, RNF152, ZDHHC23, SPRY2, ARHGAP25, RNF144B, PTPRB, DDAH1, RAB3IP, KCNB2, ATP2C2, DGKD, CLVS1, PHKA1, GPR180, FRAS1, OSTN, MMP17, MRI1, IL1RAPL2, CDK14, MCAM, ATP2B1, NECAB1, TPD52L1, TSHZ2, CCN3, REDIC1, PLPPR4, THRB, CCNYL1, KCNK1, AGBL4, PCDH20, R3HDM2, SLITRK4, STARD13, LRP1B, RALYL, ITGA8, PILRB, SCG5, PPEF1, SAMD3, CACNA1D, PITPNM3, MEIKIN, SHROOM2, HTR2A, PLPP7, CCDC149, MYH9, MYO1E, OPCML, SH3RF1, POLR3G, MAN1A1, ADAM11, ZDHHC16, JDP2, SGIP1, DRD3, EFHD2, USP2, SERTAD2, ATP8B4, CAST, MAPK4, KCNJ3, ASIC2, GRIK3, SGK1, AOPEP, RAP1GAP2, EPCAM, DGKA, PGP, SLC26A4, ZDHHC11B, LRRK1, IL6R, ADCY8, ZBBX, HCRTR1, HDAC9, SLC35F3, CLEC2L, NPIPB4, CNNM1, LMCD1, AKR1E2, PIGZ, SIRPA, GRIN2A, IGSF9B, TRNP1, FGFR1, SLC4A3, ARAP2, SNX18, LRFN2, RIMS2, OTOGL, CACNG3, GTF2H4, VPS13C, BTBD8, ETV5, FHIT, KIAA1217, KCNMB4, BDH1, PTPRR, MAL2, PRKCB, PLEKHH1, TPM4, DIPK1A, RGS9, INPP1, CRPPA, CREB3L1, HS3ST4, RASA3, NT5DC3, ICA1, LRRFIP1, CAMTA2, GLS2, PPARGC1A, SORCS3, GABRA4, RTL9, SLC35D4, ADAM22, SAMD5, SIK2, FBXO27, TESC, PDE8B, BRINP1, HIP1, BRINP3, OPRM1, TENM2, IPCEF1, CNTNAP5, PRR16, PCDHA12, PDE4D, GABRB1, ANKRD30BL, TRIB2, PPM1H, CYB561D1, CABP1, MGME1, GAS7, GPR26, SUSD5, HDDC2, PALM2AKAP2, FHL2, PTPRQ, XKR4, TSBP1, KCNN3, TIPE3, CLK4, ADGRL2, NEK10, HDAC6, KCNMA1, TYRO3, SORBS2, OTULINL, HACD1, CDH11, RFPL2, IFI16, SFXN4, CBLN2, COL12A1, PCDH11Y, ZNF385D, RGS4, PACRG, FBXO16, MAP1LC3A, ZFYVE28, ELMO1, CNTN4, UNC5A, QTRT1, WASHC2A, PHLDB2, IL1RAP, NT5DC1, COL24A1, PGM2L1, GALNTL6, TMEM178A, SLIT1, SCPEP1, GABRG2, VPS9D1, CPVL, SLC2A6, JHY, ITPK1, TMEM200A, EFR3B, RBM24, ITGA7, PLCL2, NXPH2, RASAL1, P4HTM, SYT13, ST8SIA5, ANKRD7, RGP1, ADAM19, RIMBP2, SEL1L3, ZNF780A, GABRA1, PPFIBP1, GBE1, TMEM132D, PTPN13, HS3ST2, SLC36A1, NPIPB5, KLHL32, CACNA1I, PRICKLE2, NANS, NRG1, JPH1, BCO2, ITPR1, GRAMD1C, SHISA7, PPP2R1B, RSRP1, STAMBPL1, N4BP2L1, ARHGEF6, PCP4, SYT5, VXN, RPS6KA3, NRXN3, ANKRD24, NMRK1, ARHGEF3, FBXO41, PHYH, PTPRH, PLCXD3, ARHGAP24, LRRTM3, CACNA1G, GPR176, SMAD3, ATP1B1, FOXP2, MICAL2, TANGO2, AAK1, SETDB2, PRRX1, LARGE1, ICAM5, SATB1, RNPC3, KDM7A, DSG2, THBS2, CORO2A, SORL1, GLB1L3, FBXO32, B3GALNT1, CAND2, EPB41L2, ADAMTSL2, CRTAC1, PPARGC1B, RAI14, PARM1, SOCS2, NRG3, PCDH11X, PDE4B, RYR2, ZFR2, CSMD1, CCS, CENPT, STAT6, RPH3A, AK5, SDC2, PIWIL4, QRFPR, GPATCH2, COL8A1, ATP10A, SNX10, HTR1E, PLCB1, PRKCA, TTC39C, SRCIN1, ILDR2, DZIP3, IQGAP2, RIT2, KIRREL3, MYH10, CACNB2, KCNG1, GK, CDKL2, CACNB4, COL16A1, P4HA2, ENPP5, SVOP, BMAL2, ADCK5, ZSCAN26, AGAP2, SLC1A2, HECW2, ECE2, NEBL, SIDT1, GRIN1, TMEM145, ACOT6, RALB, SENP6, ANO3, SYT12, VRK3, ZNF343, CCDC144A, CAMK2N1, ATP10D, SORCS1, SLC35G2, SUSD1, CHRNA4, NIPAL2, NMD3, ASAP1, SLC4A8, MAP3K5, SAMD12, IFT57, CMTM4, CSDC2, HUNK, SYP, GRM7, HNMT, PRTFDC1, DNAH7, KLHDC8A, ETS2, KAT14, PRKCQ, TRIM73, TNR, SYT17, ADAMTSL3, B3GLCT, PNMA3, SLC29A2, RAB15, CFAP91, CNTNAP4, ABLIM3, KCND2, ARID5B, ZNF71, XKR6, ATP8B1, GPR158, DIXDC1, NPAS2, KCNN2, FGF1, OCA2, PCSK1, GGT7, MAP7, CYFIP1, MATK, ALCAM, RAB37, PDGFA, ADCY2, TTN, GABRG3, ARHGAP10, PRKCE, TTLL7, RAB11FIP4, CALCRL, SEMA5A, LUZP2, ENPEP, CX3CL1, DMTN, TMEM74, SHROOM3, CD83, DLG5, CDH10, ZNF808, RYR3, CHRM2, ENTR1, ZNF823, MID2, PRKAR1B, GRIA4, SMAD7, COL22A1, SHFL, RUNDC3B, FMNL1, RAP1GAP, CALY, KLHL3, OCIAD2, NFKB1, RNFT1, ERG, MPP7, TTC9B, FGF14, EFNA5, TRMT9B, SCG2, ESRRG, MAP3K10, NPTX1, ECE1, KLF9, AOAH, NPHP1, KLHL4, BDNF, FAT2, ITGA11, ANKRD29, PARVA, CES4A, NCOR2, CDH6, NGEF, NALCN, TSPAN2, NR3C2, NR4A1, DLEU7, ELAPOR1, EPHB6, TMEM132B, PLXDC1, STUM, RCAN2, CDC25B, KCNQ3, TMEM244, RBMS1, SHC4, FMN2, PAMR1, FOXP1, SLC12A8, IRF2, NRGN, VIPR1, SLC2A13, NEIL1, GABARAPL1, GUCY1B1, SLC25A12, FILIP1, DLC1, POLQ, RXFP1, ARNT2, GLDN, TACC1, TSPOAP1, KCNB1, PRKAG2, ARHGAP26, VWA5B2, NTN4, LYSMD3, CCBE1, PNISR, GALNT9, KCNC2, LMTK2, GALNT17, LHFPL6, GNG7, CALD1, LHFPL2, BCAP29, ATP2B3, PCDH1, OVOL2, CTNNAL1, KCNF1, HIVEP2, NANOS3, AFF1, RAPGEFL1, NPM2, CYP46A1, TTC7A, AKAP7, SYNE1, CABYR, LCA5, RECK, PHF24, ZYX, OSBPL1A, DMD, KCNV1, TJP1, SPATA2L, ZNF365, UBE2E2, CA10, RBFOX1, PLAGL1, SGCD, SYT7, MAP7D2, IL34, NCR3LG1, CORO6, INSYN2B, TMEM169, SMYD2, CRY2, DUSP26, NECTIN3, SH2B1, SLC6A17, SCLT1, EPHA4, DLG1, ME1, INF2, STAC2, KBTBD12, RBP4, CCDC180, SOHLH2, CHSY3, CA11, CCKBR, RNF175, TECPR1, OSBPL10, SGSM1, ARHGAP20, GABBR1, SV2B, PRMT8, ATXN1, PTPRE, GYG2, PJVK
